Paper: PMC12020166
Gene lists read by software from the paper's tables and supplementary files (Rummagene). Names were converted to human gene symbols, whatever the organism studied; row order is not kept.

Column: 12967_2025_6467_MOESM1_ESM.docx-5-Table_S6_Gene_expression_features_selected_by_LASSO_regression_models_1
Genes (26): APTX, ATP9B, C1QTNF4, CCDC42, CCNDBP1, CD28, CNPY4, CYB5R2, DHRS9, FBXW12, FECH, GRM3, HS3ST5, HSCB, IL32, IRF8, KANK4, MFAP2, NFXL1, NUP54, P2RY10, PATE2, PLEKHM1, RAB23, RARB, SLAMF7

Column: 12967_2025_6467_MOESM1_ESM.docx-5-Table_S6_Gene_expression_features_selected_by_LASSO_regression_models_2
Genes (13): ACRV1, CCNDBP1, CFAP54, CYB5R2, IL32, KLHL20, LILRB3, NUP54, OSCP1, P2RY8, PATE2, RARB, SLAMF7
